Paper: PMC7498932
Source: Rummagene, which extracts columns of genes from supplementary tables. Genes are given as human symbols even where the study used another organism, and not in the table's order.

Column: 978-3-642-39374-7_Chapter_4.nxml--Standard
Caption: air filter efficiency exist in various national standards. For the convenience of comparison, Table **4.9**  Comparison of main air filter standards home and abroadG1G2G3G4F5F6F7F8F9
Genes (10): ATP5PF PRB3 ELSPBP1 BAG6 F9 F8 F5 HM13 C6orf47 F7

Column: 978-3-642-39374-7_Chapter_4.nxml--EN779
Caption: air filter efficiency exist in various national standards. For the convenience of comparison, Table **4.9**  Comparison of main air filter standards home and abroadG1G2G3G4F5F6F7F8F9
Genes (8): F7 F9 C6orf47 BAG6 ATP5PF F5 F8 PRB3
